Paper: PMC7414135
Gene lists read by software from the paper's tables and supplementary files (Rummagene). Names were converted to human gene symbols, whatever the organism studied; row order is not kept.

Column: 41467_2020_17718_MOESM12_ESM.xlsx-SData9_TSHvars_TC_T4results-Unnamed_8; 41467_2020_17718_MOESM18_ESM.xlsx-SData15_sensitivityTestGWAS-Unnamed_8
Caption: To explore the pleiotropic effects of the TSH loci, we examined associations of the **9**  Supplementary Dataset 9
Genes (49): CERS4 TPO NHEJ1 SIVA1 SNX8 VEGFC GTF2A1 ITPK1 PTPRS CGA PDE10A PDE4D NRG1 ASXL2 SPATA13 GNG12 APOH PRDM11 LPP GNG7 B4GALNT3 ADCY9 FAM227B CADM1 SOX9 NEK6 NFIA VAV3 CAPZB TSHR PSORS1C1 ZNF652 CEP128 SH2B3 TMEM71 PHF20L1 BCAS3 GLIS3 CERS6 PDE8B TM4SF4 THADA INSR COLEC10 RAB20 CCDC77 IGF2BP2 ABO ELK3

Column: 41467_2020_Article_17718.nxml--Nearest_Gene_s; 41467_2020_17718_MOESM4_ESM.xlsx-SData1_Novel_TSH_Loci-Unnamed_6
Caption: We identified 74 loci associated with TSH (Table **1**)  Lead variants within 28 novel independent loci associated with TSH identified in the meta-analysis of HUNT, MGI, and ThyroidOmics23Heterogeneity P-valueWNT4;MIR4418CDKN2C;MIR4421GNG12C1orf143;MIR548F3ASXL2THADACERS6BOK;THAP4LPPVEGFCPDE4DDACT2;SMOC2SNX8LOC730338;TNS3PRAG1;CLDN23COLEC10NEK6CCDC77B4GALNT3YEATS4;FRS2SH2B3RAB20DPH6-AS1ZNF652APOHGNG7PPP6R1;HSPBP1CASC20;LINC01713LINC01521;DRG1
Genes (17): GNG7 RAB20 VEGFC ZNF652 ASXL2 LPP APOH NEK6 B4GALNT3 THADA COLEC10 GNG12 SH2B3 CERS6 SNX8 CCDC77 PDE4D

Column: 41467_2020_17718_MOESM5_ESM.xlsx-SData2_known_TSH_Loci-Unnamed_6
Caption: We identified 74 loci associated with TSH (Table 1, Supplementary Data 1 and **2**)  Supplementary Dataset 2
Genes (32): PTPRS NFIA ABO VAV3 PHF20L1 CEP128 FAM227B CADM1 PSORS1C1 NRG1 ITPK1 INSR TMEM71 ADCY9 BCAS3 IGF2BP2 ELK3 SIVA1 GLIS3 PDE8B CAPZB TSHR SPATA13 CERS4 TPO GTF2A1 CGA TM4SF4 PRDM11 NHEJ1 PDE10A SOX9

Column: 41467_2020_17718_MOESM8_ESM.xlsx-SData5_DEPICT_geneprioritize-Unnamed_4
Caption: Complex Traits (DEPICT)47 based on 161 loci with TSH association P-value cutoff 1 × 10−**5**  Supplementary Dataset 5
Genes (318): NTNG1 DTWD1 GALK2 CRYAB SNTG2 INS SPRY2 PLA2G3 MAPT C2orf42 PKD2L1 GCHFR SHLD1 BOK PDE8B GABBR2 UBE2H GADD45A TRMO ARL17A CFAP68 TIA1 ZNF362 IGF2 CFAP65 PSMA4 TMEM63C ETS1 COLEC10 TPO SPATA13 RETREG2 VEGFC CDC37 MFHAS1 SMOC2 IRS1 ARF4 CDKN2C RARS2 MAB21L2 AGGF1 COMMD7 ZFP36L2 GRIN2A PPP1R3B GON7 S100Z IGFBP5 RAVER1 NCBP1 CNPPD1 KLF12 LOXL2 KNL1 MTFR1 KCNQ1 SDCCAG8 IGIP TG HEXIM1 LRRC55 SPPL2C TRHR SASH1 ASXL2 RNF185 TBC1D2 TMEM116 SNX8 PLCD3 ABO ZNF800 HTR1E BMP2 STH DNAH12 CRHR1 DNAAF11 PRKAG2 PRR14L SLC5A1 EIF4ENIF1 KIF26A GCC1 TRIM14 COPS2 CHRNB4 NFIA PDE4D ACAD10 SERPING1 ICAM1 DNAJC17 HEMGN ACBD4 ALDH2 MFSD2A NDUFB1 HDAC7 TSTD2 PHETA1 ARSB NEBL PCBP1 MBIP THAP4 RBM47 IFFO2 CHST1 WNT4 CDK17 TM4SF4 FRS2 PDE12 HEXIM2 ICAM5 AKR7A3 ATXN2 ADCY9 IGSF21 LIMK2 TIMCC SH2B3 SYT13 WNT3 SIVA1 MRTO4 PTEN UBR4 HYKK DPT GNG7 BAHD1 INSR TMEM71 CERS6 CHRNA5 FGF7 CLCNKB NSF NAA25 MINDY1 GNGT2 MYT1L B4GALNT3 PLEKHH2 FDXACB1 LYSET BCAS3 PSMB7 IGF1R CHGA PIK3IP1 TIMP4 CHRNA9 CUX2 ORC3 SULF1 RNF220 CHRNA3 CAPZB VAV3 FCAMR UBR7 NUDT1 TGFB2 FSCN3 SSRP1 CORO2A MICOS10 CEP112 PDE10A MRTFB PPARGC1A RAPGEF3 MAF BLOC1S2 TSHZ3 DMRTA2 AKR7A2 XPA NEMP2 NRG1 PDE7A KCTD5 ARMC1 RARB KIF3C HSPBP1 SFI1 SYN2 P2RX3 C6orf163 APOH ERP29 TSHR KRT18 PHF20L1 ZFAND2B ERLIN1 GTF2A1 PATZ1 CCDC77 SND1 CCBE1 MAPKAPK5 NEK6 SH3YL1 PLEKHM1 CERS4 CCDC32 MAL2 ZNF652 CCR4 CEP128 APLNR DET1 SECISBP2L TDRD9 ADCY6 STON2 SLC48A1 ATG4B MOAP1 C15orf62 ITPK1 ENTPD4 PISD PPP2R1B ARHGAP27 RMDN3 LPP CYSTM1 LRBA SGK1 OBP2B ABI3 IGF2BP2 PDE4A RPUSD2 HECTD4 SLC66A1 SMIM8 RAD51 PCYOX1 BNC2 PPARG ERI1 THADA ASPG PAX4 FAF1 GLIS3 SMAD6 AKT3 AKIRIN2 BRAP NR3C2 DNAJC5B NKX2-3 CPSF2 C22orf42 DEPDC5 DENND6A ZNF292 ZBTB10 F2RL1 SLC23A3 TPPP VEGFA ZBED3 MRPS22 BMAL1 RAB20 STAT4 PHC2 PEDS1 CADM1 DRG1 PPP6R1 PHOSPHO1 CNOT12 TMEM86B PFDN1 YWHAH ANXA9 FAM227B GNG12 ELK3 MFSD6 CGA WDR41 CHST14 TRAFD1 FOXE1 TYK2 HES1 AKT1 PRDM11 ICAM4 PTPRS MED12L PTPN11 RYR2 CWF19L1 IHH ATP8B4 NKX2-1 FOXA2 KANSL1 SLC8A1 ADSS1 PURA EMC1 ICAM3 TMOD1 SOX9

Column: 41467_2020_17718_MOESM8_ESM.xlsx-SData5_DEPICT_geneprioritize-Unnamed_5
Caption: Complex Traits (DEPICT)47 based on 161 loci with TSH association P-value cutoff 1 × 10−**5**  Supplementary Dataset 5
Genes (320): PHF20L1 IGF1R MAPT B4GALNT3 C2orf42 HTR1E BLOC1S2 CADM1 FAM227B CCDC77 MAB21L2 SULF1 PLCD3 NKX2-3 PDE7A THADA DRG1 PATZ1 PFDN1 CUX2 UBR7 HEXIM2 C22orf42 ASPG HEMGN ACBD4 ANXA9 AGGF1 RNF220 VAV3 NKX2-1 CHRNA9 PTPRS CYSTM1 IGF2 IGSF21 F2RL1 THAP4 CLCNKB MAPKAPK5 DTWD1 LOXL2 ICAM1 BMAL1 DMRTA2 HSPBP1 LIMK2 FOXA2 SSRP1 KANSL1 TG CHRNB4 INS PTEN NFIA GRIN2A PCBP1 MAF PPP1R3B PSMB7 GCC1 ASXL2 AKIRIN2 TRIM14 CHRNA5 COMMD7 MRPS22 SLC23A3 UBR4 ELK3 ACAD10 EIF4ENIF1 KIF3C CCDC32 MTFR1 ARSB TRMO SNTG2 NR3C2 MFSD6 RAD51 LPP TDRD9 CWF19L1 YWHAH MBIP RAB20 DEPDC5 TM4SF4 SLC8A1 SGK1 DENND6A SMIM8 CCBE1 FDXACB1 SH2B3 S100Z PRKAG2 ADCY9 STAT4 PIK3IP1 KNL1 MFHAS1 BMP2 AKT3 TIA1 ERI1 NEK6 SIVA1 RMDN3 PISD TIMP4 NRG1 RNF185 ERP29 GCHFR CDK17 PSMA4 GALK2 RBM47 VEGFA NCBP1 KCNQ1 CAPZB KIF26A OBP2B ZFAND2B ADCY6 TSHZ3 NTNG1 ATP8B4 PDE10A TMOD1 PDE4A TRHR CCR4 CFAP206 WNT3 PLEKHH2 NEMP2 SPATA13 PHETA1 ZFP36L2 PLA2G3 CFAP68 PPARGC1A SND1 APOH FCAMR BOK PAX4 COPS2 CERS4 PRR14L PHC2 RAVER1 ARHGAP27 PRDM11 WDR41 SNX8 KCTD5 C6orf163 VEGFC HYKK NEBL PCYOX1 BRAP SERPING1 FSCN3 PEDS1 TMEM71 NSF PDE4D ZBED3 PLEKHM1 WNT4 SPRY2 NDUFB1 MAL2 IFFO2 GNGT2 RARS2 C15orf62 CDC37 GADD45A AKT1 SLC66A1 DET1 CRHR1 TYK2 DNAH12 APLNR ARF4 PDE8B IRS1 NAA25 ERLIN1 PHOSPHO1 NUDT1 BCAS3 CHGA MRTO4 BNC2 GNG12 TBC1D2 IGFBP5 MINDY1 PKD2L1 CRYAB HDAC7 FGF7 EMC1 ZNF800 ATXN2 TPO SOX9 CERS6 FOXE1 LYSET AATF ZBTB10 TIMCC DNAAF11 GNG7 CHRNA3 TMEM86B CGA P2RX3 ITPK1 MYT1L SH3YL1 CNPPD1 MFSD2A SLC48A1 SHLD1 XPA ICAM3 INSR FAF1 SYN2 MOAP1 TMEM116 RAPGEF3 IGIP IGF2BP2 RYR2 ATG4B SFI1 ALDH2 IHH HES1 LRRC55 RARB TGFB2 CNOT12 SMAD6 MRTFB SASH1 MICOS10 TSTD2 CEP128 HECTD4 PURA PPARG TPPP ENTPD4 ABO BAHD1 DNAJC5B CPSF2 ZNF292 KRT18 TMEM63C PTPN11 ETS1 COLEC10 AKR7A2 KLF12 UBE2H PPP2R1B STH SECISBP2L CHST1 ICAM5 ABI3 ICAM4 SLC5A1 CEP112 SYT13 DNAJC17 SMOC2 ZNF362 NBL1 RPUSD2 FRS2 CDKN2C ADSS1 GON7 TSHR ARL17A GTF2A1 AKR7A3 MED12L RETREG2 ORC3 TRAFD1 DPT LRBA GLIS3 SDCCAG8 STON2 HEXIM1 ZNF652 PDE12 CHST14 GABBR2 CFAP65 CORO2A PPP6R1 ARMC1

Column: 41467_2020_17718_MOESM10_ESM.xlsx-SData7_TSHvars_PhewasUKBbinary-Unnamed_5
Caption: the 95 non-human leukocyte antigen (HLA) independent TSH top variants with 1283 human diseases (PheCodes)2**7**  Supplementary Dataset 7
Genes (11): NFIA TM4SF4 SH2B3 VAV3 LPP ZNF652 SPATA13 FAM227B IGF2BP2 TMEM71 ABO
